Paper: PMC11906350 (part 5 of 5)
Source: Rummagene, which extracts columns of genes from supplementary tables. Genes are given as human symbols even where the study used another organism, and not in the table's order.

Column: 41588_2025_2096_MOESM4_ESM.xlsb-Table_20-Unnamed_3
Genes (1063): ABCA1 ABCC1 ABCC2 ABCC3 ABCC4 ABCD4 ABCG2 ABHD1 ABO ACADM ACADS ACCSL ACOT1 ACOT2 ACOT4 ACOT7 ACOX1 ACP5 ACP6 ACSM3 ACY3 ADA ADA2 ADAM10 ADAM22 ADAM23 ADAM8 ADAMTS13 ADAMTS5 ADGRA3 ADGRE2 ADORA2A ADPRM AFF3 AFG2B AGA AGAP4 AGER AGFG2 AGMAT AGPAT1 AIF1 AKR1A1 AKR1C1 AKR1E2 ALCAM ALDH4A1 ALDH6A1 ALDH7A1 ALDH8A1 ALDH9A1 ALDOC ALMS1 ALPL ANG ANKRD27 ANKRD28 ANKRD40 ANPEP APLP2 APMAP APOL1 APRT AQP10 ARFIP1 ARHGAP33 ARHGAP39 ARL3 ARMC7 ARSA ARVCF ASPH ATAT1 ATG4C ATP10D ATP1B2 ATP5MF ATP8B2 ATP8B4 ATRAID AZU1 B3GAT3 B3GNT5 B4GALT1 BAG6 BAZ1B BBOF1 BBS1 BCAT1 BCL9 BFAR BIN1 BLMH BLOC1S6 BMERB1 BMP6 BOC BORCS6 BORCS7 BPHL BPI BST1 BTD BUD13 BUD31 BZW1 C12orf43 C19orf53 C1RL C2 C4A C4B C4BPA C6orf47 C8orf82 CA13 CABP5 CAD CALR CALY CAMTA2 CAPG CAPN1 CAPN2 CASKIN2 CASP9 CBR1 CBS CCDC126 CCDC159 CCDC163 CCDC17 CCDC57 CCDC6 CCDC9B CCHCR1 CCL23 CCL3 CCL4 CCL5 CCN3 CCNH CCNT2 CCT6A CD109 CD14 CD163 CD177 CD200R1 CD2BP2 CD300A CD300C CD300LF CD33 CD38 CD40 CD48 CD5 CD59 CD68 CD7 CDA CDC123 CDCP1 CDH6 CDK10 CEP68 CEP89 CERS4 CERT1 CETP CHCHD10 CHD7 CHI3L1 CHI3L2 CHIT1 CHKB CHMP1A CHPT1 CHRNA5 CHST11 CLEC11A CLEC12A CLEC1B CLN3 CLN5 CLYBL CMPK1 CNDP2 CNN2 CNNM2 CNOT3 CNP CNPY3 COBLL1 COL11A2 COL18A1 COLEC12 COLGALT1 COLQ COMT COPS6 COQ6 CORO1A COXFA4L3 CPNE1 CPS1 CPT1B CPT2 CPXM1 CRAT CREB3L4 CRELD1 CRISP2 CRISPLD2 CRTAM CRYZ CSGALNACT2 CST7 CSTB CTRC CTSA CTSB CTSC CTSF CTSH CTSL CTSS CUL7 CUTC CXCL1 CXCL16 CXCL5 CXCL6 CXCL8 CXCL9 CYB5A CYC1 CYTL1 CZIB DCTN1 DCTPP1 DDAH1 DDAH2 DDO DDOST DDR1 DDTL DEF8 DGAT2 DHODH DHTKD1 DLK1 DNAJA4 DNAJB11 DNAJC16 DNAJC17 DNAJC21 DNAJC30 DNASE2 DOC2B DOCK7 DPEP2 DPF2 DPP7 DPY30 DPYD DRAXIN DRC4 DSC2 DSG2 DTX3 DUS2 DUT DYNC1LI2 DYNLL2 ECHS1 ECI1 ECI2 ECM1 EDAR EDC4 EEF1D EFHD2 EGLN2 EIF2B3 EIF2B4 EIF3CL ELANE ELL ELMO3 EMILIN1 ENDOG ENOSF1 ENTPD5 EPB41L2 EPHB2 EPHB4 EPHB6 EPHX2 EPOR EPPK1 ERAP2 ERI2 ERO1B ESD ETFA ETFDH EVA1C EXOC7 F12 F5 F7 FAAH FADS1 FADS2 FAH FAM161B FAM177A1 FAM219B FAM3D FANCA FARSA FASN FBXL20 FBXO4 FBXO41 FBXO45 FCER2 FCGR2B FCN1 FCRL1 FCRL2 FCRL3 FCRL6 FDFT1 FDX1 FGF2 FKBP7 FKBP9 FLII FMO4 FNIP2 FSTL1 FSTL3 FZD9 GAA GABARAPL2 GAL3ST4 GALNT2 GAMT GBGT1 GBP6 GCDH GCH1 GCNT2 GDF15 GET3 GFRA2 GGA3 GGH GGT1 GIMAP5 GLB1L2 GLB1L3 GLCE GMFB GNLY GNMT GNPTG GNRH2 GOLM1 GOT2 GP6 GPANK1 GPC2 GPT GPX7 GRB10 GRINA GRN GSDMA GSDMD GSTA1 GSTM1 GSTM3 GSTO1 GSTP1 GTF2B GTF2H1 GTF3C2 GXYLT1 GYPA GZMB GZMK GZMM H1-2 H1-6 H2AC11 H2AC15 H2AC6 H2BC11 H2BC12 H2BC15 H2BC4 H2BC5 H2BC6 H2BC7 H2BC8 H2BC9 H3C1 H3C2 H3C6 H4C12 H4C3 H4C4 H4C5 H6PD HAUS5 HAVCR1 HDHD2 HELLS HFE HGF HIBCH HID1 HIF1AN HLA-A HLA-C HLA-DQB2 HLA-DRB5 HLA-F HLA-G HOOK2 HP HPD HPGDS HSD17B12 HSPA1L HSPB1 HSPBAP1 HSPBP1 HTATIP2 ICAM5 ICOSLG IDO1 IDO2 IDUA IFNAR1 IFT172 IGF2R IGFLR1 IGLL1 IKZF3 IL11RA IL16 IL17RA IL17RB IL18R1 IL1R1 IL1R2 IL23R IL2RA IL33R IL4R IL5RA INCA1 INPP5B IRAG2 IREB2 IRF1 ISG15 ISL2 ITGB5 IVD JUNB KANK2 KBTBD2 KDM5A KIF1C KIF26A KIF2C KIFC2 KIRREL3 KLC4 KLF1 KLHDC7B KLHL27 KLKB1 KMO KMT2B KRTCAP3 KYAT1 KYAT3 KYNU LACTB LAIR2 LAMTOR4 LANCL1 LCP1 LDHA LDLR LEAP2 LENG1 LGALS2 LGALS4 LGALS9 LILRA4 LILRA5 LILRA6 LILRB1 LILRB2 LILRB3 LILRB4 LILRB5 LIN52 LIPC LIPN LITAF LLGL2 LMAN2 LMAN2L LMF2 LPL LRP8 LRRC14 LRRC24 LRRC25 LRRC41 LRRC75B LRRC8A LRRN1 LTA LTA4H LTB LTBR LTF LY96 LYPLAL1 LYRM1 LYZ MAMSTR MAN1C1 MANEA MANSC1 MAPK3 MARK2 MAST1 MAX MBLAC1 MBOAT7 MC1R MCM6 MCM7 MDGA1 MEA1 MED1 MED24 MEMO1 MEPCE MFAP3L MFGE8 MGAM MGAM2 MGAT2 MIA MICA MICB MIEF2 MIF MIF4GD MIGA2 MINK1 MLEC MMACHC MMP1 MPDU1 MPI MPO MPP2 MPV17L MRC1 MREG MRI1 MROH6 MRPL38 MSH4 MSR1 MST1 MTHFS MTRF1L MYADM MYCL MYH3 NAAA NAALAD2 NADK2 NAGPA NAPRT NASP NBPF3 NCOA4 NCR3 NDRG4 NDST1 NDUFA3 NDUFV1 NEGR1 NEIL2 NEO1 NEU1 NF1 NFATC3 NFU1 NHERF1 NIBAN2 NID1 NIPSNAP2 NIPSNAP3B NLGN2 NLRP12 NOMO1 NOTCH4 NPHP3 NPIPA1 NPIPA5 NPIPB11 NPIPB12 NPIPB13 NPL NQO1 NQO2 NRBP1 NRBP2 NRCAM NSMAF NTAN1 NTN5 NTNG1 NUCB1 NUDT12 NUDT19 NUDT8 NUDT9 NUMB NUMBL NUP188 NUP43 OAS1 OAS2 OASL OLA1 OPLAH OPN3 OR2T33 OR2W3 OSCAR P4HA2 PAK1IP1 PANK1 PAOX PAQR9 PARN PARP10 PATL2 PC PCCB PCIF1 PCNA PCOLCE PCOLCE2 PCYT1A PDCD1LG2 PDCD5 PDGFRA PDIA5 PDLIM1 PDLIM7 PDSS1 PDXDC1 PEAR1 PECR PER1 PEX6 PF4V1 PFAS PFN1 PGLYRP1 PGPEP1 PHGDH PHYHD1 PI3 PIEZO1 PIK3R3 PKD2L1 PKNOX1 PLA2G15 PLAU PLEKHH1 PLEKHM2 PLOD3 PLTP PM20D2 PNLDC1 POFUT3 POGLUT1 POGLUT3 POLR1H POMGNT2 PON2 PPA1 PPDPF PPID PPIE PPM1G PPP1R16A PPP1R35 PPP2R5D PPP4R4 PPT1 PPT2 PRDX1 PRDX6 PRKCSH PRMT7 PROC PRPF31 PRSS27 PRTN3 PSMB1 PSMB10 PSMD3 PSPH PSRC1 PTCRA PTGFRN PTGR1 PTGR2 PTK2B PTK6 PTPA PTRH1 PYCR3 PYGL PYROXD2 QDPR QPCTL RAB35 RAB37 RAB3D RAB3IL1 RAB4B RABEP2 RABGGTB RAD23A RAPGEF2 RBM4 RBMXL1 RBP7 RCVRN RDX RECQL4 REG4 RELT RETN REV3L RGL4 RGMB RHOF RHPN2 RIOX1 RNASE1 RNASE4 RNASE6 RNF168 RNF5 RNPEP RNPS1 RP9 RPE RPL8 RPP25 RPS9 RRN3 RSPO4 RWDD3 S100A10 S100A11 S100A12 SACK1E SACK1G SARDH SAT2 SBK1 SBNO2 SCAMP2 SCAMP5 SCARF2 SCART1 SCD SCGB3A2 SCO1 SCO2 SDCBP SEC61A2 SECTM1 SELL SELP SELPLG SEMA3C SEMA3G SEMA4D SEMA5A SEPHS2 SEPTIN8 SERPINA1 SERPINB1 SERPINE2 SERPINF1 SERPING1 SET SF3B3 SFRP1 SFXN2 SGF29 SGSM3 SH2B3 SH3GLB2 SHARPIN SHF SHISA5 SHROOM1 SIGLEC1 SIGLEC12 SIGLEC14 SIGLEC6 SIGLEC7 SIGLEC9 SIRPA SIRPB1 SIRPG SKP2 SLAMF6 SLAMF7 SLC12A3 SLC12A4 SLC16A10 SLC16A3 SLC1A4 SLC22A1 SLC22A16 SLC22A4 SLC22A5 SLC23A2 SLC25A11 SLC25A26 SLC27A2 SLC2A6 SLC2A9 SLC30A4 SLC30A6 SLC33A2 SLC36A1 SLC39A4 SLC44A5 SLC47A1 SLC51A SLC60A2 SLC6A12 SLC6A13 SLC6A19 SLC6A4 SLC7A11 SLC7A5 SLC7A6 SLC7A6OS SLC7A9 SLPI SLX1B SMARCB1 SMCR8 SMPD3 SMPDL3A SNCA SNX17 SOAT1 SORD SORT1 SPACDR SPAG7 SPARCL1 SPATA20 SPATA2L SPATA33 SPATC1 SPC24 SPECC1L SPG7 SPINK2 SPINT1 SPON2 SPP1 SPPL3 SPRYD4 ST3GAL1 STAG3 STAMBP STMN1 STX7 STXBP1 SUCLG2 SULT1A1 SULT1A2 SULT1A3 SULT2B1 SUMO2 SURF6 SWAP70 SYNE2 TAF6 TAL1 TANGO2 TAPBP TAPBPL TBC1D13 TBL2 TCAP TCF25 TCN1 TCN2 TDRD12 TESK2 TFF3 TFPI TFPT TFR2 TGFA TGFB1 TGM2 THBS3 THBS4 THEM4 THEM5 THUMPD1 TIE1 TIMP3 TKT TLCD4 TM4SF19 TMC4 TMEM107 TMEM132A TMEM163 TMEM176A TMEM176B TMEM191B TMEM200A TMEM220 TMEM229B TMEM230 TMEM258 TMEM259 TMEM70 TMEM86B TMPRSS11E TMPRSS5 TNFAIP6 TNFRSF10A TNFRSF10C TNFRSF11A TNFRSF14 TNFRSF19 TNFRSF1B TNFSF11 TNFSF12 TNFSF12-TNFSF13 TNFSF13 TNFSF13B TNFSF14 TNXB TOMM40 TOMM40L TOP3A TOR2A TOR3A TPSB2 TPST2 TRAPPC14 TREM1 TREML2 TRIM27 TRIM38 TRIM39 TRIM4 TRIM64B TRIM8 TRIT1 TRMT2A TSC22D4 TSEN34 TSEN54 TTC16 TTC27 TTC38 TUFT1 TXNRD2 TYMP TYMS UGT2B17 ULBP3 UNC119B UPB1 UPF2 UPP1 UROD UROS USP1 USP6 VAMP2 VMO1 VPS26B VPS28 VSTM1 VWA7 VWF WARS1 WASHC2C WDR1 WDR73 WFDC1 WFIKKN1 WHR1 XCL1 XXYLT1 YES1 YJU2B YWHAB ZBTB12 ZC3H3 ZCWPW1 ZDHHC12 ZDHHC19 ZFAND4 ZG16B ZKSCAN1 ZKSCAN8 ZNF165 ZNF311 ZNF394 ZNF410 ZNF512 ZNF513 ZNF680 ZNF70 ZNF713 ZNF727 ZNF771 ZNF844 ZPR1 ZSCAN12 ZSCAN16 ZSCAN21 ZSCAN23

Column: 41588_2025_2096_MOESM4_ESM.xlsb-Table_21-Unnamed_3
Genes (513): ABCC3 ABHD12 ABO ABT1 ACAD8 ACADM ACD ACOT2 ACOX1 ACP1 ACP5 ACP6 ACSM3 ADA ADA2 ADAM8 ADGRE2 AFF1 AFMID AGAP4 AGER AHNAK AIP AKAP7 AKR1A1 ALOX5 ANKRD11 ANPEP APMAP APOBR APOL1 AQP10 ARFIP1 ARG1 ARHGAP17 ARSA ARSB ASPH ATF6B ATP13A1 ATP8B2 ATRAID AZU1 B3GAT3 B3GNT8 BAG6 BCL2L11 BIN1 BIRC6 BLMH BPI BST1 BTN2A1 BTN2A2 BTN3A1 BTN3A2 BTN3A3 BUD13 C19orf53 C1RL CABIN1 CAD CALR CAMTA2 CAPG CASP8 CASP9 CCDC57 CCDC88B CCR3 CD14 CD177 CD300A CD300C CD300LF CD33 CD40 CD55 CD6 CD84 CDA CDC42SE2 CDK10 CDK12 CEMIP2 CERS4 CHCHD2 CHD3 CHI3L1 CHIT1 CHMP1A CHPT1 CHST11 CLEC12A CNDP2 CNN2 CNPY3 COL18A1 COMT COQ8B CORO1A CPNE1 CRAT CRYZ CSF2RB CSGALNACT2 CSK CST3 CSTB CTC1 CTSB CTSC CTSH CTSL CTSS CXCL16 CYB5A CZIB DEF8 DGAT2 DGCR6L DGUOK DNAJA4 DNAJC21 DPEP2 DPP7 DPYD DUT DYNLL2 ECH1 ECI1 ECI2 EHBP1L1 ENDOG ENO3 ENOSF1 ENTPD5 ERAP1 ERLEC1 ERO1B ESAM ETFA F5 FADS2 FAM153A FAS FCER2 FCGR2A FCGR2B FCGR3A FCN1 FCRL1 FCRL2 FCRL3 FCRL6 FDFT1 FLOT1 FSTL3 GAA GATAD2A GBP1 GNLY GNPTG GOT2 GPANK1 GPBP1L1 GPSM3 GRB2 GRINA GSDMB GSDMD GSTO1 GTF2B GTF3C2 GYPE GZMA GZMB H2AC6 H2BC11 H2BC4 H2BC5 HACL1 HAL HECTD4 HELLS HGF HINT1 HLA-A HLA-B HLA-C HLA-DQB2 HLA-DRB1 HLA-DRB5 HLA-E HP HPD HPS1 HSF1 HSP90B1 HSPB1 HTATIP2 ICAM1 IDUA IFI16 IFT172 IGF2R IL11RA IL15RA IL16 IL17RA IL18R1 IL1RAP IL4R IL6R IL7R INPP5B INSL3 INTS10 IRF1 ISG15 ISL2 IST1 IVD JAML KBTBD2 KIFC2 KLF1 KMO KYAT3 LAIR2 LAMTOR4 LCP1 LGALS2 LGALS3 LGALS9 LILRA6 LILRB2 LIPC LIPN LITAF LLGL2 LRP8 LRPAP1 LRRC14 LRRC25 LRRC40 LRRC8A LST1 LTA LTBR LUC7L3 LY9 LY96 LYL1 LYPLAL1 LYZ MAF1 MAGOH MAN1A2 MANBA MAPK13 MAPK3 MARCHF8 MARCO MAX MBOAT7 MCL1 MCM7 MDGA1 MED24 MFAP3L MFNG MGAM MKNK1 MMP9 MPO MRI1 MROH6 MRPL18 MTRF1L MXRA7 NAAA NAE1 NAGPA NAPRT NASP NCAPH2 NCOA4 NCR3 NDEL1 NDST1 NDUFA3 NECTIN2 NFU1 NIBAN2 NLRP12 NPIPA1 NPIPA5 NPIPB13 NPL NQO1 NQO2 NRM NSMAF NT5C2 NT5C3A NUCB1 NUMB NUP85 NUTF2 OAS1 OASL ORMDL3 OSCAR PAM PARP10 PARP14 PCMT1 PCSK7 PCYT1A PDAP1 PDLIM1 PDLIM5 PDXDC1 PDZK1IP1 PEAR1 PEX6 PF4V1 PFAS PFKFB2 PI3 PILRA PINK1 PITPNM1 PLAUR PLCB2 PLEC POLR2E PPCDC PPDPF PPID PPIE PPM1K PPP1R11 PPP1R18 PPP6R1 PRCP PRDX1 PRDX5 PRDX6 PRKCD PRKCSH PRMT2IP PRMT7 PRRC2A PSMA4 PSTPIP1 PTER PTK2B PYROXD2 QPCT R3HDM4 RABGGTB RAD23A RASGRP2 RBM42 RBMS2 RBP7 RELB RELT RER1 REXO4 RNASE2 RNASE6 RNF168 RNPS1 RP9 RPA1 RPE RPL13 RPN1 RPS6KB2 S100A10 S100A12 S100A4 SAT2 SCAMP2 SCAPER SDCBP SEC31B SECTM1 SELL SELP SELPLG SEMA4D SEPTIN1 SERGEF SERPINA1 SERPINB1 SERPINE2 SERPINF1 SERPING1 SGF29 SH2B1 SH2D3C SH3GLB2 SHARPIN SHISA5 SHMT1 SIDT2 SIGLEC7 SIGLEC9 SIRPA SIRPG SLAMF7 SLC12A7 SLC12A9 SLC16A3 SLC22A4 SLC22A5 SLC25A26 SLC33A2 SLC67A1 SLPI SMAP1 SMARCA4 SMPD1 SMPDL3A SNCA SNRPA SNX17 SOAT1 SPATA20 SPATA2L SPATA33 SPOCK2 SPON2 SSBP4 ST3GAL1 ST3GAL4 ST3GAL6 STAMBP STARD3 SUCLG2 SURF1 SWAP70 TAF6 TAL1 TANGO2 TAPBP TBC1D13 TCF25 TFPT TGFB1 THEM4 THUMPD1 TIMP2 TKT TMC4 TMEM116 TMEM158 TMEM176A TMEM176B TMEM229B TMEM230 TMEM258 TMEM259 TMEM70 TNFAIP6 TNFRSF10A TNFRSF10C TNFRSF14 TNFRSF1B TNFSF14 TNK2 TNRC6A TOP3A TOR2A TREM1 TRIM26 TRIM27 TRIM4 TRIM56 TRIM58 TRMT1 TRMT2A TRMU TSC22D4 TTC16 TTC38 TUFM TXNRD1 TXNRD2 TYMP UBXN4 UPP1 UROS VMO1 VPS9D1 VSIR VSTM1 WARS1 WASHC2C WDR1 WDR81 WHR1 YJU2B YWHAB ZDHHC19 ZFP90 ZNF117 ZNF592 ZSCAN21

Column: 41588_2025_2096_MOESM4_ESM.xlsb-Table_23-Unnamed_1; 41588_2025_2096_MOESM4_ESM.xlsb-Table_23-Unnamed_2
Genes (512): AAGAB ABCA2 ABCC10 ABO ABT1 ACADS ACADVL ACAP3 ACE ACSF3 ACTR1A ADRB1 AIF1 AKAP13 ALDH5A1 ANGPTL6 ANK1 ANKH ANKRD55 ANKRD65 AP3S2 APEH APOBR APOLD1 ARG1 ARHGEF17 ARID5B ARL3 ARMH2 ARPIN ARRDC1 ARSG ASCL2 ATF5 ATF6B ATG9B ATP13A1 ATP5F1B ATP6V1F B3GNT2 BACH2 BAG6 BCAS3 BCL2L11 BGLAP BLK BLTP3A BROX BTN1A1 BTN2A2 BTN3A1 BTN3A2 BTN3A3 BTRC C2 C4A C4B C6orf47 CACNA1D CADM4 CAMK1D CARF CASZ1 CBX1 CCDC159 CCHCR1 CCNE2 CCR7 CCT3 CCZ1 CCZ1B CD40 CD63 CD81 CDC123 CDC16 CDC42EP3 CDC42SE2 CDC73 CDKN1A CDKN1C CDKN2B CDT1 CEBPZ CELSR3 CERS5 CERT1 CHDH CHMP1A CLIC1 CMTM7 CMTM8 COL11A2 COL4A2 COX14 CPNE3 CRIP3 CSRP1 CTLA4 CUBN CUTA CYP21A2 DACH1 DCAF12 DCAKD DDR1 DDX39B DHCR24 DHX36 DHX58 DIP2B DNAJA4 DNLZ DNPH1 DOCK6 DPP8 DRC11 DRG1 EEFSEC EIF5A2 ELMO1 ELP5 EPC1 EPOR ERAP1 ERBB3 EREG FAM167A FAM234A FBXL18 FBXO46 FBXW7 FES FEZ2 FHL3 FKBPL FLOT1 FRAT2 FSCN1 FUT7 G0S2 GBGT1 GDPD1 GGCX GIGYF2 GIPR GLMP GLP1R GMNN GNAS GNGT2 GPANK1 GPD1 GPLD1 GPR25 GSDMA GSDMB GTF2H4 GUCY1A1 H1-4 H2AC11 H2AC6 H2BC11 H2BC12 H2BC17 H2BC4 H2BC5 H2BC6 H2BC7 H3C1 H3C2 H4C12 H4C3 HACD3 HDAC7 HELLS HERC4 HEYL HFE HHEX HK1 HLA-A HLA-B HLA-C HLA-DOA HLA-DOB HLA-DPA1 HLA-DQA1 HLA-DQA2 HLA-DQB1 HLA-DQB2 HLA-DRA HLA-DRB1 HLA-DRB5 HLA-E HLA-F HLA-G HMGN4 HOXA1 HOXA10 HOXA4 HOXA9 HOXB2 HOXB3 HSD17B8 HSPA1B HSPA1L ICA1L IFI30 IGF2BP2 IKZF3 IL17RB IL19 IL27 IL2RA IL33R IL4I1 IL6ST IL7R IMPDH2 IMPG2 ING5 INPP5B INPP5J INSR INTS8 IP6K2 IRF1 IRF5 ITGB8 JMJD1C KCNH2 KCNJ11 KCNQ1 KCTD13 KIF21B KIF3A KL KLF2 KLHL25 KLHL42 KLRG1 KMT5A KPNA2 LAMB3 LDB1 LEMD2 LGR4 LIF LIME1 LIMK2 LINGO4 LIPA LKAAEAR1 LONRF1 LRRC17 LRRC32 LRRC43 LRRC61 LSM2 LSP1 LST1 LTA LTB LY6G5B MACF1 MAMSTR MAN2A2 MAP2K7 MAP3K6 MAP4K4 MAPK13 MAPK14 MAST3 MCCD1 MFHAS1 MIA3 MICA MICB MRPL20 MTAP MTMR4 MTMR9 MUC21 MXRA8 NAV1 NCF2 NCOA6 NCR3 NELFE NEU1 NF1 NFAT5 NFATC1 NFE2L1 NFE2L3 NFKBIA NFKBIL1 NGFR NKAPL NKX6-3 NOTCH2 NOTCH4 NR2F6 NRBF2 NRIP1 NSMCE1 NT5C2 NTN5 NUB1 NUDT3 NUDT5 NUP62 OAS2 OASL OBSCN OCEL1 OCM OPTN OR2I1 ORMDL3 P2RY11 P4HA2 PABPC4 PACC1 PACSIN1 PACSIN2 PAQR6 PDCD1 PDGFC PF4 PHF1 PHIP PHOSPHO1 PIEZO1 PIK3CD PIM1 PIM3 PLEKHA5 PMF1 PMF1-BGLAP PML PMS2 PNO1 PNPLA1 PNPO POC1B POLG POLR1H POLR2J POLR2J3 POU3F1 POU5F1 PPAN PPIF PPM1N PPP1R11 PPP2R5A PPP3R1 PPT2 PRKD3 PRKRIP1 PRR3 PRR5L PRRT1 PSMB8 PSMB9 PSMC3 PSRC1 PTPMT1 QPCT QPCTL RAB3D RAB43 RAB44 RAC1 RBAK REEP3 RELA RGL3 RGS1 RGS14 RGS17 RHOA RHOC RING1 RIPOR2 RMC1 RNF145 RNF185 RNF5 RPS26 RREB1 RRP1B RTKN2 RTP5 SAPCD1 SATB1 SBF1 SCAND3 SCUBE2 SEC22B SEC61A2 SENP7 SERPING1 SETD9 SF3A3 SFR1 SGK1 SH2B2 SH2B3 SHFL SIGLEC11 SKAP2 SLC10A7 SLC12A2 SLC22A1 SLC22A4 SLC22A5 SLC25A29 SLC26A5 SLC26A6 SLC26A8 SLC2A4 SLC2A4RG SLC34A1 SLC35D1 SLC35D4 SLC43A3 SLIT1 SLK SMG6 SMYD2 SNAI3 SNX11 SOCS1 SPATA2 SPATA2L SPPL3 SRGN SRPK1 STN1 STOML1 SUFU SWAP70 SYNGR1 TAGAP TAP2 TAPBP TATDN2 TCEA2 TCF19 TCF7L2 TLE1 TMEM176A TMEM8B TNF TNFSF12-TNFSF13 TNFSF15 TNRC18 TNS2 TNXB TP53INP1 TRIM10 TRIM38 TRIM39 TSPAN2 TSSC4 TUBB TUBB1 TUBG2 TYK2 UBAC2 UBE2H UBE2Q2 UBE3C UQCC2 USP38 UTP11 VARS1 VARS2 VHL VWA1 VWA7 WASF2 WDR36 WIPI2 XKR6 XPO6 YIPF3 YJEFN3 ZBTB10 ZBTB12 ZBTB20 ZBTB34 ZBTB46 ZC3H12C ZC3H12D ZDHHC18 ZKSCAN3 ZKSCAN4 ZNF165 ZNF318 ZNF391 ZNF469 ZNF512B ZNF513 ZNF563 ZNF652 ZSCAN23 ZSCAN26 ZSCAN9

Column: 41588_2025_2096_MOESM4_ESM.xlsb-Table_24-Unnamed_2
Genes (260): ABO ABT1 ACADVL ACTB ADAM15 AGER AIF1 AKAP13 ANK1 ANKH ANKRD11 APOBR ARFRP1 ARID5B ASCC2 ATF1 ATF6B ATG7 ATP13A1 ATP13A2 BACH2 BAG6 BAK1 BAZ1A BBLN BCL2L11 BLK BPTF BRD2 BTN2A1 BTN2A2 BTN3A1 BTN3A2 BTN3A3 C11orf21 C6orf136 CAMK1D CAMK2G CARD9 CCAR1 CCHCR1 CCZ1B CD40 CD81 CDC123 CDC16 CDC42SE2 CDKN1A CEBPB CERS5 CES2 CFDP1 CHMP1A CHP1 CIITA COPG1 CRIP3 CTSZ CUTA CYBA DCAKD DCLRE1B DDAH2 DEF8 DVL1 DXO EMC10 ENTR1 EPS15L1 ERAP1 EVI2A FAM185A FBXW7 FCGR2B FES FEZ2 FHL3 FKBP5 FLOT1 FN3KRP FRAT1 FURIN GGCX GIGYF2 GNAS GNL1 GPANK1 GPR35 GPSM3 GSDMB H1-10 H2AC6 H2BC11 H2BC4 H2BC5 HDAC7 HEATR5B HELZ2 HINT1 HLA-A HLA-B HLA-C HLA-DOA HLA-DPB1 HLA-DQA1 HLA-DQA2 HLA-DQB1 HLA-DQB2 HLA-DRA HLA-DRB1 HLA-DRB5 HLA-E HP IGF2BP2 IL18R1 IL18RAP IL4R IL7R INTS11 IP6K2 IRF1 IRF5 JAZF1 KCNJ15 KCNQ1 KDM2B KLF2 KLHL21 KLRG1 KPNA2 LBH LIPA LSP1 LST1 LTA LTB M6PR MACF1 MAN2A2 MAP2K5 MAP2K7 MAP4K4 MAPK3 MDC1 MED31 MFHAS1 MFSD1 MOV10 MRPS18B MSRA MTMR3 MYBBP1A NACA NCF2 NFE2L1 NOTCH4 NPC1 NPIPB13 NT5C2 NUCB2 OASL OBSCN ORMDL3 PABPC4 PAQR6 PBX2 PHF23 PHIP PHOSPHO1 PIEZO1 PIGV PIK3IP1 PIM1 PLAUR PLXNB2 PMF1-BGLAP POC1B PPBP PPP1R18 PPP2R5A PPP6R2 PRRC2A PSMB8 PSMB9 RARG RASA4B REXO1 RGL2 RGS14 RIPOR2 RMC1 RNASEH2C RNF114 RNPEPL1 RPL27 RPS18 RPS26 RREB1 SAXO4 SEC14L3 SEC31A SENP7 SERPING1 SIDT2 SKAP1 SKIC2 SLC22A4 SLC25A29 SLC39A7 SLC43A3 SLC67A1 SLC68A1 SLC9A8 SMARCA4 SMG5 SMG7 SNX11 SPI1 ST6GAL1 STAT6 STMN3 SWAP70 TAPBP TCF19 TCF25 THAP3 TLR1 TMEM116 TMEM176A TMEM176B TMEM9B TRIM26 TRIM27 TRIM40 TRMT1 UBASH3A UBE2D3 UBE2H UBN1 UPF3A UQCR10 USP24 USP53 UTS2 VAMP5 VAMP8 VPS52 WARS1 WDR46 WHR1 WIPI2 XPO6 ZBTB20 ZDHHC18 ZFP36L2 ZNF101 ZNF276 ZNF318 ZNF512B ZSCAN16

Column: 41588_2025_2096_MOESM4_ESM.xlsb-Table_25-Unnamed_1; 41588_2025_2096_MOESM4_ESM.xlsb-Table_25-Unnamed_2
Genes (56): ABO AGER AQP7 ATP11A CA8 CCDC43 CCR1 CCR3 CCR5 CXCR6 DPP9 EFNA1 FYCO1 GBA1 GBGT1 GOLGA3 GSDMA HCN3 HIP1 HLA-DQB2 HLA-G ICAM4 IFNAR2 IFNGR2 ITGB3 KCNC3 LRCH4 LZTFL1 MAMSTR MED24 MOSPD3 MTX1 MUC1 MUC21 NAPSA NR1H2 NTN5 NUTM2E OAS1 OAS3 PCOLCE POM121C POR PPP1R11 RHBDD2 RPH3A SLC5A3 TCF19 TCF7L2 TFR2 THBS3 TMEM120A TRIM46 TYK2 ZBTB11 ZCCHC4

Column: 41588_2025_2096_MOESM4_ESM.xlsb-Table_26-Unnamed_2
Genes (26): ABO ADAM15 ANXA11 ATP11A CCHCR1 CCR3 DPP9 FBRSL1 FDPS FYCO1 HLA-A HLA-C HLA-DPA1 HLA-DPB1 JAK1 MED24 MOSPD3 MTX1 OAS1 OAS3 PLSCR1 PPP1R15A RAB2A SCAMP3 TCF19 TCF7L2
